Paper: PMC9459567
Gene lists read by software from the paper's tables and supplementary files (Rummagene). Names were converted to human gene symbols, whatever the organism studied; row order is not kept.

Column: tcr-11-08-2501.nxml--Cell_markers
Caption: monocyte, TAM and M2 macrophage recruitment was also validated by the GEPIA2 analysis results (**Table 3**)  Correlation analysis between C chemokines and the abundance of monocyte, TAM and macrophage in KIRC using GEPIA2PCD86CSF1RSignatureCCL2CD68IL10NOS2IRF5PTGS2CD163VSIG4MS4A4A
Genes (53): CCL2, CD1C, VSIG4, STAT1, TBX21, HLA-DPA1, GATA3, CSF1R, IL13, IL21, KIR2DL4, ITGAM, KIR3DL2, HLA-DQB1, CD2, CCR8, KIR3DL3, KIR2DS4, CD3E, CCR7, STAT4, TGFB1, STAT3, NRP1, CEACAM8, STAT5B, CD79A, CD163, IL17A, MS4A4A, CD19, HLA-DRA, CD86, CD3D, TNF, STAT5A, FOXP3, IL10, STAT6, CD8B, KIR2DL3, CD8A, IFNG, PTGS2, CD68, KIR3DL1, IRF5, BCL6, HLA-DPB1, KIR2DL1, OCA2, ITGAX, NOS2

Column: tcr-11-08-2501.nxml--Cell_markers_and_signatures
Genes (12): CD163, IL10, IRF5, PTGS2, CCL2, VSIG4, CD86, MS4A4A, CD68, CSF1R, NOS2, OCA2
